Paper: PMC11423697
Gene lists read by software from the paper's tables and supplementary files (Rummagene). Names were converted to human gene symbols, whatever the organism studied; row order is not kept.

Column: AO-63-40700.nxml-Table_3-Gene
Genes (12): AMPH, DFFB, GABBR1, HLA-DRA, KALRN, LPP, NPAS2, NXN, POM121L2, RXRB, SULF1, TNXB

Column: AO-63-40700.nxml-Table_4-Gene_name
Genes (7): AMPH, CFAP100, HOXB3, LRCH1, MOB3A, PLCH1, ZNRF2

Column: AO-63-40700-s2.xlsx-Sheet_1-Unnamed_2
Genes (45): ACTA1, ADRA1D, AMPH, ARHGAP45, CELF4, CFAP100, CST5, CXCL12, DFFB, DGKI, ERC1, GABBR1, HLA-DRA, HOXB3, ITK, JPH3, KALRN, KIF7, LOC728743, LPP, LRCH1, MAP3K12, MOB3A, NACC1, NPAS2, NR2F2, NXN, PHOX2A, PLCH1, POM121L2, POU4F3, PRMT8, QRICH2, QSOX2, RBPMS, RIPOR2, RPTOR, RXRB, SHISA2, SNAI1, SULF1, TNXB, TOX, WDR25, ZNRF2
